Source: Rummagene, which extracts columns of genes from supplementary tables. Genes are given as human symbols even where the study used another organism, and not in the table's order.

Genes (6): NFE2L2 CYBB NOX1 NOX4 NOS3 GAPDH
Column: antioxidants-09-00885.nxml--Gene
Caption: a reverse transcription reaction was performed as previously described [46]; specific primers (listed in **Table 4**)  Primers used for real-time PCRNOX1NOX2NOX4eNOSiNOSGSH-Px1/2GSH-RedSOD-1NF-κBNrf-2GAPDH

Paper: PMC7555058
